Paper: PMC9326178
Gene lists read by software from the paper's tables and supplementary files (Rummagene). Names were converted to human gene symbols, whatever the organism studied; row order is not kept.

Column: DataSheet_1.docx-0-Gene
Caption: was quantified as fluorescent area [%], using a macro in ImageJ version 1.53c (see **Supplementary Material**)  Click here for additional data file
Genes (5): MUC5AC, MUC13, MUC2, MUC1, MUC20
